Source: Rummagene, which extracts columns of genes from supplementary tables. Genes are given as human symbols even where the study used another organism, and not in the table's order.

Genes (309): ABT1, ACVRL1, AIFM1, ALKBH8, ANGPT4, ANGPTL4, ANKRD10, ANKRD13D, ANKRD49, ANXA3, APC, APOBEC3C, APOBEC3D, APOBEC3F, APOBEC3G, APTX, AREG, ARID3C, ATAD5, ATM, AZGP1, BAD, BARD1, BAZ2A, BCL11B, BLM, BRIP1, C1QTNF2, C1QTNF5, CASP3, CCAR2, CCDC42, CCDC63, CCDC71L, CCDC77, CCNE2, CCNO, CD40, CDAN1, CDCP2, CDK14, CDKN2AIP, CENPX, CERS1, CETN2, CHCHD2, CHD2, CHTF18, CIDEB, CLU, CNOT10, CNOT8, CPSF1, CRIP1, DCAF1, DDX19B, DDX39A, DDX55, DEK, DFFA, DFFB, DNA2, DNAJC22, DNAJC24, DNMT1, DROSHA, DSCC1, DTL, DUT, E2F7, E4F1, EGFL7, EHMT1, EME1, ENDOU, EPC2, EPHB3, ERCC1, ERCC2, EXD1, EXD2, EXD3, EXO5, EXOSC10, FAAP100, FAAP20, FAAP24, FANCA, FANCB, FANCC, FANCD2, FANCE, FANCF, FANCI, FANCM, FBXW7, FGF10, FIGN, FOXO3, FYRD1, GATM, GDF1, GIGYF2, GINS2, GLI2, GML, GREM1, GRHL2, GTF2H3, GTF2H5, H3C14, H3C15, HAUS7, HELQ, HIPK2, HMGB3, HUS1, IFI16, IL2RB, IL36RN, INSM2, ITPRIPL1, KAT5, KCNK2, KDM1A, KDM2A, KLF4, KPNB1, LAMTOR3, LDLRAD1, LEF1, MAD2L2, MAPK14, MCM5, MCM8, MEN1, MICALL1, MIF4GD, MIS18A, MKI67, MMS22L, MORC4, MRPL44, MRPS33, MRPS9, MTA2, MUC16, MYC, MYCL, MYCN, MYO18A, N4BP2L2, NAP1L1, NEXMIF, NFRKB, NOL8, NOL9, NOP14, NPLOC4, NSMCE1, NSMCE4A, NUDT12, NUPR2, OAS3, OGA, ORC5, PAK3, PALB2, PAPOLG, PARP1, PARP11, PAXIP1, PDE12, PEDS1, PEDS1-UBE2V1, PHF1, PHF13, PIAS4, PLA2G1B, PLAAT5, PLK3, PML, POLA2, POLD1, POLE2, POLE4, POLG, POLL, POLR2B, POLR2C, POP1, POP4, PPIL2, PPP1R8, PPP2R1A, PRKD2, PRMT7, PSMA2, PSMB1, PSMC1, PSME2, PSMG1, PTPN1, PTPN14, PTPRD, PTPRM, PTTG1, PWWP3A, PYCARD, RAD51D, RAD52, RAD54L, RAG2, RASSF1, RBBP4, RBBP8, RBM14-RBM4, RBM38, RBM4, RFC1, RFC2, RMI1, RMI2, RNASEH1, RNF215, RNF26, RPA3, RPAIN, RPP40, RPS3, RRM2, SAPCD2, SET, SETD6, SETD9, SHC1, SLX4, SRRM2, STAG2, STAT6, STK10, STMND1, STN1, STXBP4, SYCE3, SYCP1, TAF11, TAF1A, TAF1D, TBX21, TDRD9, TEFM, TENT4A, TFAM, TIPIN, TIPRL, TLK1, TLK2, TNFRSF10C, TNFRSF11A, TNFRSF18, TNFRSF4, TNFSF18, TP53INP2, TP53TG3C, TP63, TPRX1, TPT1, TREX1, TREX2, TRIP12, TRRAP, TSEN15, TSEN2, TSNAXIP1, TSPAN3, TUBA1A, TUBA1C, TUBB2B, TWNK, UBA1, UBA7, UCHL5, UFD1, UHRF1, USP14, USP37, UTP20, VKORC1L1, WAPL, WNT11, WRAP53, XRCC5, XRN1, XRN2, YAP1, YLPM1, ZBTB41, ZC3H12D, ZNF20, ZNF207, ZNF213, ZNF227, ZNF267, ZNF281, ZNF296, ZNF625, ZNF830, ZRANB2
Column: 41467_2020_15845_MOESM7_ESM.xlsx-Figure_S1-Unnamed_1

Genes (356): ACTR8, AGO4, AIFM1, ALYREF, ANAPC16, ANKMY1, ANKRD10, ANKRD16, ANXA1, ANXA11, ANXA3, APLF, ARID3A, ASCC3, ASH2L, ATAD5, ATF1, ATG13, ATM, ATRN, BABAM2, BACC1, BANF1, BARD1, BAX, BAZ2A, BCL2L1, BCL2L13, BCL3, BCLAF1, BHLHE40, BLM, BOK, BOLA2, BOLA2B, BOP1, BRCA1, BRCA2, BRIP1, C1QTNF7, CARMIL2, CASP9, CCDC34, CCDC62, CCDC71L, CCDC77, CCDC78, CCL20, CCND1, CCNH, CDAN1, CDC42BPA, CDC42SE1, CDC7, CDK11A, CDK11B, CDK20, CDKN1A, CDKN2A, CEBPG, CHEK1, CHEK2, CHRAC1, CHTF18, CHTF8, CIDEB, CLU, CNOT10, CNOT12, CNOT8, CRLF1, CRLF3, CSNK1D, CTNNB1, CYCS, DBF4, DCLRE1A, DCLRE1C, DCP2, DDB1, DDB2, DDX19B, DDX55, DEUP1, DFFB, DGKZ, DICER1, DNAJC22, DNAJC24, DNMT3L, DRC2, DUSP12, DUSP28, DUSP3, DUT, DYRK1A, E2F8, EID3, EME1, ENPP7, EPHB3, EPOR, ERCC2, ERCC4, ERCC6L, EXOSC1, EXOSC2, EXOSC7, EXOSC8, EYA2, FAAP100, FAAP20, FAAP24, FANCA, FANCB, FANCC, FANCD2, FANCE, FANCF, FANCG, FANCI, FANCL, FANCM, FGF10, FHIT, FOSL2, FOXO1, FOXP3, GLI2, GNAS, GRB2, GTF2H5, H2AX, H3C1, HARBI1, HEATR3, HELQ, HMGN1, HSPD1, HTRA2, IFI16, IL23A, IL25, IL31RA, IL36RN, IL7R, IMMP2L, INO80B, INSC, INTS11, IRF3, ITGA1, ITPR2, ITPRIPL2, JAML, KAT5, KDM1A, KIF22, LAMTOR2, LAMTOR5, LIG4, LIN9, LYNX1, MAD2L2, MBD4, MEN1, MMS19, MNAT1, MOV10L1, MPHOSPH8, MRPS26, MRPS9, MUTYH, MYC, MYCN, MYCT1, NBN, NCBP2, NCOA6, NEXMIF, NFATC2, NFRKB, NHEJ1, NIFK, NIPBL, NME1, NMNAT1, NONO, NPLOC4, NSMCE2, NSMCE4A, NT5E, NUDT1, NUDT16, NUDT17, ORC2, ORC5, PALB2, PARP14, PARP15, PARP9, PCF11, PDE12, PELO, PHLDA3, PIAS4, PID1, PIK3CA, PIWIL4, PLK3, POLE4, POLG, POLQ, POLR2K, POLR2L, POP7, POT1, PPIA, PPP5C, PRDM10, PRDM13, PRDM9, PRKD2, PRKDC, PSMA2, PSMA8, PSMB1, PSMC3IP, PSMD2, PSME1, PSME2, PSME3, PSME4, PSMG1, PTGES3L-AARSD1, PTPN1, PTPN13, PTPN18, PTPRCAP, PTTG1, RAD1, RAD21, RAD23A, RAD50, RAD51, RAD51AP1, RAD51B, RAD51C, RAD51D, RAD52, RAD54L, RAN, RANBP2, RANBP3, RANBP6, RASSF1, RBBP5, RBBP8, RBM14-RBM4, RBM4, REV3L, REXO2, RFC1, RFC2, RFWD3, RLF, RMI1, RMI2, RNASE3, RNF20, RNF213, RNF25, RNF8, RPA1, RPA3, RPP38, RPS3A, SAPCD2, SEM1, SETX, SHPRH, SIN3A, SLX1A, SLX1B, SLX4, SMARCA5, SMC5, SMC6, SNAI2, SPRED1, STAG2, STAT6, STK10, STK17A, SUCNR1, SUMO1, SWAP70, SWI5, SYF2, TAF1B, TANGO6, TBX21, TCEA1, TEX11, TFAP4, TFDP3, TIPIN, TLK2, TNFAIP8, TNFRSF13C, TNFRSF25, TNFSF18, TNFSF9, TOP3A, TP53BP1, TPRA1, TPRG1, TPT1, TRIP13, TRRAP, TSEN54, TUT1, TWIST1, TWNK, UBA7, UBE2A, UBE2E2, UBE2L6, UBE2T, UBR5, UHRF1, USP1, USP11, USP37, USP47, VAPB, WDR48, XIAP, XPA, XRCC2, XRCC4, XRN2, YJU2B, YY1AP1, ZBTB44, ZC3H12D, ZNF20, ZNF200, ZNF214, ZNF23, ZNF25, ZNF286A, ZNF287, ZNF296, ZNF91, ZNF93
Column: 41467_2020_15845_MOESM7_ESM.xlsx-Figure_S1-Unnamed_2

Genes (1993): AARSD1, AATF, ABCE1, ABHD14B, ABL1, ABRAXAS1, ABT1, ACD, ACHE, ACKR3, ACSF2, ACTC1, ACTL6A, ACTR5, ACTR8, ACVRL1, ADCYAP1, ADCYAP1R1, ADIPOQ, ADRA1D, ADRA2A, AEN, AGO1, AGO2, AGO3, AGO4, AICDA, AIFM1, ALKBH1, ALKBH2, ALKBH3, ALKBH7, ALKBH8, ALYREF, ANAPC1, ANAPC10, ANAPC11, ANAPC13, ANAPC15, ANAPC16, ANAPC2, ANAPC4, ANAPC5, ANAPC7, ANG, ANGEL1, ANGEL2, ANGPT1, ANGPT2, ANGPT4, ANGPTL1, ANGPTL2, ANGPTL3, ANGPTL4, ANGPTL5, ANGPTL6, ANGPTL7, ANKMY1, ANKRD1, ANKRD10, ANKRD11, ANKRD12, ANKRD13A, ANKRD13B, ANKRD13C, ANKRD13D, ANKRD16, ANKRD17, ANKRD18A, ANKRD18B, ANKRD49, ANXA1, ANXA10, ANXA11, ANXA13, ANXA3, AP5S1, AP5Z1, APAF1, APBB1, APBB1IP, APC, APC2, APCDD1, APCDD1L, APCS, APEX1, APEX2, APLF, APOBEC1, APOBEC2, APOBEC3C, APOBEC3D, APOBEC3F, APOBEC3G, APOBEC3H, APOLD1, APTX, AREG, ARID3A, ARID3B, ARID3C, ARPP21, ARRB2, ASCC1, ASCC2, ASCC3, ASF1A, ASH2L, ASTE1, ASZ1, ATAD5, ATF1, ATF2, ATF7IP, ATF7IP2, ATG13, ATM, ATMIN, ATP5IF1, ATR, ATRAID, ATRIP, ATRN, ATRNL1, ATRX, ATXN3, ATXN3L, AXIN2, AZGP1, BABAM1, BABAM2, BACC1, BACH1, BAD, BAK1, BANF1, BANF2, BARD1, BATF, BATF2, BATF3, BAX, BAZ1A, BAZ1B, BAZ2A, BBC3, BCCIP, BCL11B, BCL2, BCL2A1, BCL2L1, BCL2L10, BCL2L11, BCL2L12, BCL2L13, BCL2L14, BCL2L15, BCL2L2, BCL2L2-PABPN1, BCL3, BCL6, BCL6B, BCLAF1, BHLHE40, BICDL1, BICDL2, BID, BIRC5, BIVM-ERCC5, BLM, BLMH, BLTP3A, BLTP3B, BMP4, BMP5, BMP6, BMPR2, BOK, BOLA2, BOLA2B, BOP1, BRAT1, BRCA1, BRCA2, BRCC3, BRD4, BRIP1, BRIX1, BRSK1, BTAF1, BTG2, C1QTNF1, C1QTNF2, C1QTNF3, C1QTNF4, C1QTNF5, C1QTNF6, C1QTNF7, C1QTNF8, C1QTNF9, C1QTNF9B, C3AR1, CACYBP, CALR, CALR3, CAMTA1, CAMTA2, CARMIL2, CASKIN1, CASKIN2, CASP14, CASP2, CASP3, CASP9, CASZ1, CAVIN3, CBS, CBX8, CCAR2, CCDC13, CCDC134, CCDC136, CCDC137, CCDC138, CCDC34, CCDC42, CCDC6, CCDC60, CCDC61, CCDC62, CCDC63, CCDC66, CCDC68, CCDC69, CCDC7, CCDC70, CCDC71, CCDC71L, CCDC73, CCDC74A, CCDC74B, CCDC77, CCDC78, CCDC88A, CCL2, CCL20, CCL21, CCL22, CCL23, CCL24, CCL25, CCL26, CCL27, CCL28, CCN2, CCNA2, CCNB1IP1, CCND1, CCNE1, CCNE2, CCNH, CCNK, CCNO, CD28, CD40, CD40LG, CD44, CD74, CDAN1, CDC14B, CDC25A, CDC25C, CDC34, CDC42, CDC42BPA, CDC42BPB, CDC42BPG, CDC42EP1, CDC42EP2, CDC42EP3, CDC42EP4, CDC42SE1, CDC42SE2, CDC45, CDC5L, CDC6, CDC7, CDC73, CDCA5, CDCP2, CDK1, CDK10, CDK11A, CDK11B, CDK12, CDK13, CDK14, CDK15, CDK16, CDK17, CDK18, CDK19, CDK2, CDK20, CDK2AP1, CDK2AP2, CDK5RAP3, CDK9, CDKN1A, CDKN1B, CDKN2A, CDKN2AIP, CDKN2D, CDT1, CEBPG, CECR2, CENPF, CENPS, CEP104, CEP164, CEP63, CERS1, CETN2, CFAP73, CGNL1, CHAF1A, CHAF1B, CHCHD2, CHCHD5, CHCHD6, CHD1L, CHD2, CHD5, CHEK1, CHEK2, CHIC1, CHRAC1, CHRNA4, CHTF18, CHTF8, CIB1, CIDEA, CIDEB, CINP, CIZ1, CLCF1, CLOCK, CLP1, CLSPN, CLU, CLUH, CLUL1, CNOT1, CNOT10, CNOT11, CNOT12, CNOT2, CNOT6, CNOT6L, CNOT7, CNOT8, CNTD1, COP1, CPSF1, CPSF2, CPSF3, CRADD, CRIP1, CRIPTO, CRLF1, CRLF2, CRLF3, CRY1, CRY2, CSF2, CSF2RA, CSF2RB, CSNK1D, CSNK1E, CST3, CSTF1, CSTF2, CSTF2T, CSTF3, CTC1, CTCF, CTCFL, CTLA4, CTNNB1, CUL4A, CUL4B, CXCL12, CXCL8, CYCS, DAB2IP, DACH1, DBF4, DBF4B, DBR1, DCAF1, DCLRE1A, DCLRE1B, DCLRE1C, DCP1B, DCP2, DCPH1, DDB1, DDB2, DDIAS, DDIT3, DDIT4, DDIT4L, DDX1, DDX10, DDX11, DDX17, DDX18, DDX19A, DDX19B, DDX39A, DDX5, DDX50, DDX51, DDX52, DDX53, DDX54, DDX55, DDX56, DDX59, DEK, DEUP1, DFFA, DFFB, DGCR8, DGKZ, DHFR, DICER1, DIS3, DIS3L, DIS3L2, DISP3, DKC1, DMAP1, DMC1, DNA2, DNAAF5, DNAJA1, DNAJC2, DNAJC21, DNAJC22, DNAJC24, DNAJC25, DNAJC25-GNG10, DNAJC27, DNASE1, DNASE1L1, DNASE1L2, DNASE1L3, DNASE2, DNASE2B, DNMT1, DNMT3A, DNMT3B, DNMT3L, DNTT, DNTTIP1, DNTTIP2, DPPA3, DRC2, DRC7, DROSHA, DSCC1, DTD1, DTL, DTX3L, DUSP1, DUSP10, DUSP11, DUSP12, DUSP14, DUSP15, DUSP16, DUSP18, DUSP19, DUSP28, DUSP3, DUSP7, DUT, DYRK1A, DYRK2, E2F1, E2F7, E2F8, E4F1, EDIL3, EEF1E1, EEPD1, EGF, EGFL6, EGFL7, EGFLAM, EGFR, EGLN3, EHMT1, EID3, ELAC1, ELAC2, ELL3, EME1, EME2, EMSY, ENDOD1, ENDOG, ENDOU, ENDOV, ENPP1, ENPP2, ENPP3, ENPP7, EP300, EPC2, EPHA2, EPHB1, EPHB2, EPHB3, EPHB4, EPHB6, EPO, EPOR, ERCC1, ERCC2, ERCC3, ERCC4, ERCC5, ERCC6, ERCC6L, ERCC6L2, ERCC8, EREG, ERI1, ERI2, ERI3, ERN1, ERN2, ESCO1, ESCO2, EXD1, EXD2, EXD3, EXO1, EXO5, EXOG, EXOSC1, EXOSC10, EXOSC2, EXOSC3, EXOSC4, EXOSC5, EXOSC6, EXOSC7, EXOSC8, EXOSC9, EYA1, EYA2, EYA3, EYA4, EZH2, FAAP100, FAAP20, FAAP24, FAM111A, FAN1, FANCA, FANCB, FANCC, FANCD2, FANCD2OS, FANCE, FANCF, FANCG, FANCI, FANCL, FANCM, FBH1, FBXO31, FBXO4, FBXO40, FBXO41, FBXO42, FBXO43, FBXO44, FBXO45, FBXO46, FBXO47, FBXO48, FBXO6, FBXW7, FEM1B, FEN1, FGF10, FGFR4, FHIT, FIGN, FIGNL1, FIGNL2, FKBP6, FMN2, FNIP2, FOS, FOSB, FOSL1, FOSL2, FOXL2, FOXM1, FOXN3, FOXO1, FOXO3, FOXO4, FOXP1, FOXP3, FRRS1, FRRS1L, FSHR, FTO, FYRD1, FZR1, G3BP1, GABRE, GADD45A, GATAD2A, GATM, GDF1, GDF2, GDPGP1, GEN1, GGN, GGNBP2, GIGYF2, GIN1, GINS1, GINS2, GINS3, GINS4, GJA1, GJA10, GLI1, GLI2, GLRX2, GMCL1, GML, GMNC, GMNN, GNAS, GNL1, GPER1, GPHB5, GRB2, GREM1, GRHL2, GSK3A, GSK3B, GSTK1, GTF2H1, GTF2H2C, GTF2H3, GTF2H5, GTPBP4, GTSE1, GYS1, GZMA, H1-0, H1-7, H1-8, H2AC1, H2AC25, H2AX, H2BC1, H3-3A, H3-4, H3C1, H3C14, H3C15, H4C1, HARBI1, HAUS3, HAUS7, HBEGF, HCRT, HCRTR1, HCRTR2, HEATR1, HEATR3, HEATR4, HEATR5A, HEATR5B, HEATR6, HELB, HELLS, HELQ, HEMK1, HFM1, HGF, HGFAC, HIBADH, HIC1, HINFP, HIPK1, HIPK2, HIRIP3, HLTF, HMGA1, HMGA2, HMGB1, HMGB2, HMGB3, HMGN1, HMOX1, HORMAD1, HSCB, HSPA5, HSPD1, HTRA2, HUS1, HUS1B, HUWE1, ID3, IER3IP1, IFI16, IFNG, IFNGR1, IFT38, IGF1, IGF1R, IGFBP4, IGHMBP2, IKBKB, IKBKE, IKBKG, IL10, IL10RA, IL10RB, IL2, IL20, IL20RA, IL20RB, IL21, IL21R, IL22, IL22RA1, IL22RA2, IL23A, IL23R, IL24, IL25, IL26, IL27, IL27RA, IL2RA, IL2RB, IL2RG, IL3, IL31, IL31RA, IL32, IL33, IL34, IL36A, IL36B, IL36G, IL36RN, IL37, IL3RA, IL4, IL4I1, IL4R, IL6, IL6R, IL6ST, IL7R, IMMP2L, IMPG1, IMPG2, INF2, ING2, ING4, ING5, INIP, INO80, INO80B, INO80C, INO80D, INO80E, INPP5K, INS, INS-IGF2, INSC, INSIG1, INSIG2, INSL3, INSL4, INSL5, INSL6, INSM1, INSM2, INSR, INSRR, INTS11, INTS7, IRF3, ISG15, ISG20, ISG20L2, ITGA1, ITPR1, ITPR2, ITPR3, ITPRIP, ITPRIPL1, ITPRIPL2, ITSN1, ITSN2, JADE1, JADE2, JADE3, JAML, JMY, JUN, JUNB, JUND, KARS1, KASH5, KAT5, KAT7, KCNK2, KCTD13, KDM1A, KDM1B, KDM2A, KIDINS220, KIF22, KIN, KITLG, KIZ, KLF4, KLHDC3, KMT2A, KMT2E, KMT5A, KPNA1, KPNA2, KPNB1, KRABD2, KREMEN1, LAMTOR1, LAMTOR2, LAMTOR3, LAMTOR4, LAMTOR5, LDLRAD1, LEF1, LIG1, LIG3, LIG4, LIN28A, LIN9, LMTK2, LONP1, LRIF1, LRWD1, LYN, LYNX1, MACROD1, MACROD2, MAD2L2, MAEL, MAP1S, MAP2K6, MAP3K20, MAPK1, MAPK10, MAPK11, MAPK12, MAPK13, MAPK14, MAPK1IP1L, MAPK3, MAPKAPK2, MAS1, MASTL, MATR3, MBD1, MBD3, MBD3L1, MBD3L2, MBD3L3, MBD3L4, MBD3L5, MBD4, MC1R, MCIDAS, MCL1, MCM10, MCM2, MCM3, MCM3AP, MCM4, MCM5, MCM6, MCM7, MCM8, MCM9, MCMBP, MCMDC2, MCRS1, MCTS1, MDM2, MDM4, MEGF10, MEGF6, MEGF8, MEGF9, MEIOB, MEN1, METTL25B, MFRP, MGME1, MGMT, MICA, MICAL1, MICAL2, MICAL3, MICALL1, MICALL2, MIER3, MIF4GD, MIPEP, MIS18A, MKI67, MLH1, MLH3, MMS19, MMS22L, MNAT1, MND1, MNDA, MORC1, MORC2, MORC3, MORC4, MORF4L1, MORF4L2, MOV10, MOV10L1, MPG, MPHOSPH8, MRE11, MRPL44, MRPS11, MRPS21, MRPS26, MRPS30, MRPS31, MRPS33, MRPS34, MRPS35, MRPS9, MSH2, MSH3, MSH4, MSH6, MSX1, MTA1, MTA2, MTHFS, MTOR, MTRR, MUC1, MUC12, MUC13, MUC15, MUC16, MUC17, MUC19, MUS81, MUTYH, MYBBP1A, MYC, MYCBP, MYCBP2, MYCBPAP, MYCL, MYCN, MYCT1, MYO18A, MYO6, N4BP2, N4BP2L1, N4BP2L2, NABP1, NABP2, NACC2, NAP1L1, NASP, NBN, NCBP1, NCBP2, NCOA6, NDFIP1, NDRG1, NDUFA13, NDUFAF2, NEIL1, NEIL2, NEIL3, NEK1, NEK10, NEK11, NEK4, NEK6, NEXMIF, NF2, NFATC2, NFATC2IP, NFATC4, NFIA, NFIB, NFIC, NFIL3, NFIX, NFKBID, NFRKB, NHEJ1, NIFK, NIPBL, NKX3-1, NME1, NME1-NME2, NME2, NMNAT1, NOCT, NOL8, NOL9, NONO, NOP14, NOX4, NPAS2, NPLOC4, NPM1, NPM2, NPPC, NRGN, NSD2, NSD3, NSMCE1, NSMCE2, NSMCE4A, NT5E, NT5M, NTHL1, NUAK1, NUDT1, NUDT10, NUDT11, NUDT12, NUDT13, NUDT14, NUDT15, NUDT16, NUDT16L1, NUDT17, NUDT18, NUDT19, NUGGC, NUP98, NUPR1, NUPR2, NYAP1, NYNRIN, OAS1, OAS3, OBI1, OGA, OGG1, OLIG1, OLIG3, ORC1, ORC2, ORC3, ORC4, ORC5, ORC6, OSGIN1, OTOP1, OTUB1, PAK3, PALB2, PAN2, PAN3, PAPOLB, PAPOLG, PARG, PARM1, PARP1, PARP10, PARP11, PARP12, PARP14, PARP15, PARP16, PARP2, PARP3, PARP4, PARP9, PARPBP, PAXIP1, PAXX, PCBP4, PCF11, PCLAF, PCNA, PDE12, PDGFA, PDGFB, PDGFC, PDGFRA, PDGFRB, PDS5A, PEA15, PEDS1, PEDS1-UBE2V1, PELO, PGAP1, PGAP2, PHB1, PHB2, PHF1, PHF10, PHF11, PHF12, PHF13, PHF14, PHF19, PHLDA3, PIAS4, PICK1, PID1, PIDD1, PIF1, PIK3CA, PIK3R1, PIWIL2, PIWIL3, PIWIL4, PLA2G1B, PLA2R1, PLAAT1, PLAAT2, PLAAT5, PLD6, PLK1, PLK3, PLK5, PMAIP1, PML, PMS1, PMS2, PNKP, PNPT1, PNRC2, POLA1, POLA2, POLB, POLD1, POLD2, POLD3, POLD4, POLE, POLE2, POLE3, POLE4, POLG, POLG2, POLH, POLI, POLK, POLL, POLM, POLN, POLQ, POLR2A, POLR2B, POLR2C, POLR2D, POLR2E, POLR2F, POLR2G, POLR2H, POLR2I, POLR2J2, POLR2K, POLR2L, POP1, POP4, POP5, POP7, POT1, PPARG, PPARGC1A, PPARGC1B, PPIA, PPIL2, PPIL3, PPIL4, PPIL6, PPP1R15A, PPP1R8, PPP2CA, PPP2R1A, PPP2R5C, PPP4C, PPP4R2, PPP5C, PRDM1, PRDM10, PRDM11, PRDM12, PRDM13, PRDM14, PRDM15, PRDM16, PRDM9, PRIM1, PRIM2, PRIMPOL, PRKAR1B, PRKCD, PRKCG, PRKD2, PRKDC, PRMT5, PRMT6, PRMT7, PRPF19, PRPSAP1, PRPSAP2, PRSS53, PSEN1, PSMA1, PSMA2, PSMA3, PSMA4, PSMA5, PSMA6, PSMA7, PSMA8, PSMB1, PSMB10, PSMB11, PSMB2, PSMB3, PSMB4, PSMB5, PSMB6, PSMB7, PSMC1, PSMC2, PSMC3, PSMC3IP, PSMC4, PSMC5, PSMC6, PSMD1, PSMD10, PSMD11, PSMD12, PSMD13, PSMD14, PSMD2, PSMD3, PSMD4, PSMD5, PSMD6, PSMD7, PSMD8, PSMD9, PSME1, PSME2, PSME3, PSME4, PSMF1, PSMG1, PTGES3, PTGES3L, PTGES3L-AARSD1, PTK2, PTK2B, PTMS, PTPN1, PTPN11, PTPN12, PTPN13, PTPN14, PTPN18, PTPRA, PTPRB, PTPRCAP, PTPRD, PTPRE, PTPRF, PTPRG, PTPRH, PTPRJ, PTPRM, PTPRN, PTPRO, PTPRQ, PTPRR, PTPRS, PTPRT, PTPRU, PTPRZ1, PTTG1, PTTG1IP, PURA, PWWP3A, PWWP3B, PXDNL, PYCARD, RAD1, RAD18, RAD21, RAD21L1, RAD23A, RAD23B, RAD50, RAD51, RAD51AP1, RAD51AP2, RAD51B, RAD51C, RAD51D, RAD52, RAD54B, RAD54L, RAD54L2, RAD9A, RAD9B, RAG1, RAG2, RAN, RANBP1, RANBP10, RANBP17, RANBP2, RANBP3, RANBP3L, RANBP6, RANBP9, RANGAP1, RANGRF, RASSF1, RBBP4, RBBP5, RBBP7, RBBP8, RBBP8NL, RBM14, RBM14-RBM4, RBM38, RBM4, RBMS1, RBPJ, RBPJL, RBPMS2, RBX1, RCHY1, RCL1, RDM1, REC114, REC8, RECQL, RECQL4, RECQL5, REPIN1, REV1, REV3L, REXO1, REXO2, REXO4, REXO5, RFC1, RFC2, RFC3, RFC4, RFC5, RFWD3, RGCC, RGN, RHNO1, RIBC1, RIDA, RIF1, RIGI, RINT1, RLF, RMI1, RMI2, RMND1, RNASE1, RNASE10, RNASE11, RNASE12, RNASE13, RNASE2, RNASE3, RNASE4, RNASE6, RNASE7, RNASE8, RNASE9, RNASEH1, RNASEH2A, RNASEH2B, RNASEK, RNASEL, RNASET2, RNF168, RNF169, RNF2, RNF20, RNF207, RNF208, RNF212, RNF213, RNF214, RNF215, RNF216, RNF217, RNF220, RNF222, RNF223, RNF224, RNF24, RNF25, RNF26, RNF8, RNH1, RO60, RPA1, RPA2, RPA3, RPA4, RPAIN, RPL22, RPP14, RPP25, RPP25L, RPP30, RPP38, RPP40, RPS21, RPS27A, RPS27L, RPS3, RPS3A, RPS6KA6, RPSA, RRM1, RRM2, RRM2B, RRS1, RTEL1, RUVBL1, RUVBL2, S100A11, SAPCD2, SEM1, SENP2, SESN1, SESN2, SET, SETBP1, SETD1A, SETD1B, SETD2, SETD3, SETD4, SETD5, SETD6, SETD7, SETD9, SETDB1, SETDB2, SETMAR, SETX, SFN, SFPQ, SFR1, SFRP2, SGK1, SH2B1, SHC1, SHE, SHISA5, SHPRH, SIN3A, SIRT1, SIRT4, SIRT6, SKIL, SLBP, SLC12A9, SLC25A33, SLC30A9, SLC50A1, SLC5A6, SLX1A, SLX1B, SLX4, SLX4IP, SMARCA1, SMARCA5, SMARCAD1, SMARCAL1, SMARCB1, SMC1A, SMC3, SMC5, SMC6, SMG1, SMG6, SMUG1, SMYD2, SNAI1, SNAI2, SNAPC1, SNAPC2, SNAPC3, SNAPC4, SNAPC5, SND1, SNRPA1, SNW1, SOX4, SOX7, SP100, SPARCL1, SPATA18, SPATA22, SPDYA, SPI1, SPIDR, SPO11, SPRED1, SPRED2, SPRTN, SRGN, SRPK1, SRRM1, SRRM2, SSRP1, ST20-MTHFS, STAG2, STAT6, STK10, STK11, STK11IP, STK16, STK17A, STK17B, STK24, STK25, STMND1, STN1, STOML2, STOX1, STRA8, STUB1, STXBP4, SUCNR1, SUMO1, SUPT16H, SUPT5H, SUPT6H, SUPV3L1, SUSD6, SUV39H1, SWAP70, SWI5, SWSAP1, SYAP1, SYCE3, SYCP1, SYCP3, SYF2, TAF1, TAF10, TAF11, TAF12, TAF13, TAF1A, TAF1B, TAF1C, TAF1D, TAF1L, TAF9B, TAFAZZIN, TANGO2, TANGO6, TAOK1, TAOK2, TAOK3, TATDN1, TATDN2, TATDN3, TBX21, TCEA1, TCF3, TCF7, TCF7L1, TCF7L2, TDG, TDP1, TDP2, TDRD1, TDRD10, TDRD12, TDRD15, TDRD5, TDRD9, TDRKH, TECPR2, TEFM, TENT4A, TENT4B, TEP1, TERB1, TERF1, TERF2, TERF2IP, TERT, TET1, TET2, TET3, TEX11, TEX12, TEX15, TFAM, TFAP4, TFDP3, TGFB1, TGFB1I1, TGFB3, THAP9, THOC1, THOC5, TICRR, TIGAR, TIMELESS, TIMMDC1, TINF2, TIPE1, TIPE2, TIPE3, TIPIN, TIPRL, TK1, TK2, TLK1, TLK2, TMBIM6, TMEM109, TMEM161A, TMEM161B, TNFAIP1, TNFAIP2, TNFAIP3, TNFAIP6, TNFAIP8, TNFRSF10A, TNFRSF10B, TNFRSF10C, TNFRSF10D, TNFRSF11A, TNFRSF11B, TNFRSF12A, TNFRSF13B, TNFRSF13C, TNFRSF17, TNFRSF18, TNFRSF19, TNFRSF1A, TNFRSF1B, TNFRSF21, TNFRSF25, TNFRSF4, TNFRSF6B, TNFRSF8, TNFRSF9, TNFSF10, TNFSF11, TNFSF12, TNFSF12-TNFSF13, TNFSF13, TNFSF13B, TNFSF14, TNFSF15, TNFSF18, TNFSF4, TNFSF8, TNFSF9, TNKS, TNKS2, TNP1, TOE1, TOM1L1, TONSL, TOP1, TOP1MT, TOP2A, TOP2B, TOP3A, TOP3B, TOPBP1, TOPORS, TP53, TP53AIP1, TP53BP1, TP53BP2, TP53I11, TP53I13, TP53I3, TP53INP1, TP53INP2, TP53RK, TP53TG3C, TP53TG5, TP63, TP73, TPR, TPRA1, TPRG1, TPRG1L, TPRKB, TPRN, TPRX1, TPT1, TRANK1, TRDMT1, TREX1, TREX2, TRIAP1, TRIM25, TRIM28, TRIM32, TRIM39-RPP21, TRIP12, TRIP13, TRPA1, TRRAP, TSEN15, TSEN2, TSEN54, TSN, TSNARE1, TSNAX, TSNAXIP1, TSPAN2, TSPAN3, TSPAN31, TSPAN32, TSPAN33, TSPYL2, TSSK6, TTC5, TTF1, TUBA1A, TUBA1B, TUBA1C, TUBB1, TUBB2A, TUBB2B, TUBB3, TUBB4A, TUBB4B, TUBB6, TUBB8, TULP3, TUT1, TWIST1, TWNK, TYMP, TYSND1, UBA1, UBA52, UBA7, UBB, UBC, UBE2A, UBE2B, UBE2D3, UBE2E2, UBE2L6, UBE2N, UBE2NL, UBE2T, UBE2U, UBE2V1, UBE2V2, UBE2W, UBR5, UBXN8, UCHL5, UCN, UCN2, UCN3, UFD1, UHRF1, UHRF2, UIMC1, UNG, UPF1, UPK3BL1, USB1, USP1, USP10, USP11, USP12, USP13, USP14, USP15, USP16, USP18, USP19, USP28, USP3, USP30, USP31, USP32, USP33, USP34, USP35, USP36, USP37, USP38, USP39, USP43, USP47, USP7, UTP20, UVRAG, UVSSA, VANGL1, VANGL2, VAPB, VAV3, VCP, VCPIP1, VCPKMT, VEGFA, VEGFB, VEGFC, VKORC1, VKORC1L1, VPS29, VPS50, VRTN, WAC, WAPL, WDR33, WDR48, WIZ, WNT1, WNT10A, WNT10B, WNT11, WNT16, WRAP53, WRN, WRNIP1, XAB2, XIAP, XPA, XPC, XRCC1, XRCC2, XRCC3, XRCC4, XRCC5, XRCC6, XRN1, XRN2, XTBD1, YAP1, YJU2B, YLPM1, YY1, YY1AP1, ZBTB32, ZBTB4, ZBTB40, ZBTB41, ZBTB42, ZBTB43, ZBTB44, ZBTB45, ZBTB46, ZBTB47, ZBTB48, ZBTB49, ZC3H12A, ZC3H12B, ZC3H12C, ZC3H12D, ZFPL1, ZFYVE26, ZMAT3, ZNF2, ZNF20, ZNF200, ZNF202, ZNF205, ZNF207, ZNF208, ZNF211, ZNF212, ZNF213, ZNF214, ZNF215, ZNF217, ZNF219, ZNF22, ZNF221, ZNF222, ZNF223, ZNF224, ZNF225, ZNF226, ZNF227, ZNF229, ZNF23, ZNF230, ZNF232, ZNF233, ZNF234, ZNF235, ZNF236, ZNF239, ZNF24, ZNF248, ZNF25, ZNF250, ZNF253, ZNF254, ZNF256, ZNF257, ZNF26, ZNF260, ZNF263, ZNF264, ZNF266, ZNF267, ZNF268, ZNF273, ZNF274, ZNF275, ZNF276, ZNF277, ZNF28, ZNF280A, ZNF280B, ZNF280C, ZNF280D, ZNF281, ZNF282, ZNF283, ZNF284, ZNF285, ZNF286A, ZNF287, ZNF292, ZNF296, ZNF385A, ZNF625, ZNF830, ZNF91, ZNF93, ZPR1, ZRANB1, ZRANB2, ZRANB3, ZSWIM7
Column: 41467_2020_15845_MOESM7_ESM.xlsx-Figure_S1-Unnamed_3

Genes (38): BLM, BRCA1, BRCA2, BRIP1, CHEK1, ERCC4, FAAP100, FAAP20, FAAP24, FANCA, FANCB, FANCC, FANCD2, FANCE, FANCF, FANCG, FANCI, FANCL, FANCM, HELQ, KAT5, LIG4, MAD2L2, PALB2, POLQ, RAD51, RAD51C, RAD52, RBBP8, RMI1, RMI2, SLX4, TOP3A, UBE2T, UHRF1, USP1, WDR48, XRCC2
Column: 41467_2020_15845_MOESM7_ESM.xlsx-Figure_S1-Unnamed_15

Genes (6): FUS, H2BC11, LAMP1, NPM1, SMC1A, TOMM20
Column: 41467_2020_15845_MOESM7_ESM.xlsx-Figure_S6-Unnamed_8

Paper: PMC7193628 (part 1 of 4)
